Paper: PMC9170944
Source: Rummagene, which extracts columns of genes from supplementary tables. Genes are given as human symbols even where the study used another organism, and not in the table's order.

Column: Table_2.DOCX-0-EMT-related_genes_downloaded_from_MSigDB
Caption: excluding low expression genes, the left 159 EMT-related genes were identified in TCGA dataset (**Supplementary Table 2**)  Click here for additional data file
Genes (200): NOTCH2, TGFBR3, VCAM1, TPM2, AREG, SERPINE1, NTM, CDH11, CADM1, LAMC1, COLGALT1, BDNF, MAGEE1, SLIT2, COL5A3, LAMC2, MCM7, NID2, WIPF1, SDC1, ITGA2, LAMA1, APLP1, FOXC2, FN1, SPP1, PPIB, GJA1, MYL9, GLIPR1, SERPINH1, PVR, COL5A1, QSOX1, COL1A1, SFRP1, MGP, HTRA1, ADAM12, IL15, DPYSL3, DKK1, TNFRSF11B, THBS1, DAB2, PTHLH, ID2, GADD45B, VEGFC, P3H1, COL6A3, TGFBI, COPA, EMP3, LAMA2, PLOD1, GPC1, LOXL2, MMP1, IGFBP3, FBN2, ITGAV, SLC6A8, SPOCK1, FBLN1, COL7A1, ITGA5, PCOLCE2, LAMA3, CD44, MATN2, INHBA, COL5A2, COL1A2, MMP14, FBN1, CALD1, RHOB, ITGB1, GEM, LRP1, FBLN2, CXCL6, GREM1, EFEMP2, FMOD, COL4A1, PTX3, TAGLN, CALU, PFN2, PMEPA1, TIMP1, MATN3, CXCL8, COL6A2, PLOD2, PLOD3, SGCG, EDIL3, MSX1, TNFRSF12A, LGALS1, TNFAIP3, TGFB1, TNC, CD59, SFRP4, VCAN, CXCL1, CCN1, PRSS2, CXCL12, TPM1, JUN, LUM, COL11A1, MEST, OXTR, PDLIM4, VEGFA, TPM4, SLIT3, THY1, SNAI2, BGN, WNT5A, PRRX1, CCN2, SGCB, SPARC, FBLN5, IL6, FAP, IL32, FGF2, COL4A2, FSTL3, MXRA5, TGM2, DCN, LOXL1, ECM1, COL12A1, COL3A1, ELN, THBS2, COMP, ACTA2, POSTN, MFAP5, FERMT2, RGS4, NNMT, VIM, TFPI2, ANPEP, CRLF1, SNTB1, ITGB5, PLAUR, SDC4, ABI3BP, SERPINE2, CDH2, IGFBP2, MYLK, BASP1, FSTL1, COL8A2, SCG2, MMP2, FZD8, CTHRC1, CAP2, IGFBP4, GADD45A, LRRC15, LOX, TIMP3, SGCD, CAPG, GPX7, FAS, DST, GAS1, ECM2, CDH6, PMP22, FUCA1, SAT1, MMP3, PDGFRB, COL16A1, BMP1, NT5E, ENO2, PCOLCE, FLNA, ITGB3

Column: Table_2.DOCX-0-EMT-related_genes_screened_from_TCGA-LIHC_dataset
Caption: excluding low expression genes, the left 159 EMT-related genes were identified in TCGA dataset (**Supplementary Table 2**)  Click here for additional data file
Genes (159): MCM7, VEGFA, VIM, JUN, ITGAV, SNTB1, TGM2, ITGA2, EMP3, BMP1, FMOD, FUCA1, COL5A3, ID2, CDH2, COL5A2, BGN, TAGLN, GADD45B, IGFBP2, PRSS2, MMP14, COL1A1, PLOD3, CD59, ECM2, PPIB, MATN2, CCN2, VCAM1, TNFRSF12A, TNFAIP3, TPM2, SAT1, NOTCH2, CALD1, DAB2, MYL9, CXCL12, ENO2, IL32, CADM1, FSTL3, SERPINE2, LAMC2, VEGFC, SDC4, MSX1, WIPF1, FBLN2, LOXL2, ECM1, SPP1, FBLN1, PFN2, EDIL3, GJA1, COL6A3, PTHLH, CAPG, ELN, IGFBP4, SERPINH1, COPA, ACTA2, THBS1, WNT5A, ITGA5, LUM, ITGB5, PLOD1, LOX, FAS, HTRA1, SDC1, PCOLCE, TIMP1, DST, TPM4, PMEPA1, TNC, FBLN5, LGALS1, PLOD2, POSTN, FERMT2, COL12A1, FN1, FZD8, FLNA, PVR, DKK1, TGFBR3, THBS2, SNAI2, MMP2, NNMT, CALU, ANPEP, LAMA3, PCOLCE2, COL4A2, MMP1, SPARC, GLIPR1, NT5E, LAMC1, TPM1, TGFBI, FSTL1, APLP1, GADD45A, SGCB, SFRP4, DPYSL3, ITGB1, CXCL1, COL7A1, LOXL1, MGP, INHBA, CXCL6, SLC6A8, EFEMP2, QSOX1, MEST, PLAUR, DCN, COL3A1, GPC1, COL16A1, AREG, COMP, VCAN, PMP22, MYLK, CCN1, LAMA2, COL6A2, FBN1, MATN3, COL5A1, COL4A1, GEM, CAP2, CD44, PDGFRB, TGFB1, SERPINE1, TNFRSF11B, IGFBP3, THY1, BASP1, CTHRC1, GPX7, COL1A2, MXRA5, RHOB, LRP1
